Paper: PMC6906560
Source: Rummagene, which extracts columns of genes from supplementary tables. Genes are given as human symbols even where the study used another organism, and not in the table's order.

Column: WJCC-7-3915.nxml--Protein_name; WJCC-7-3915.nxml--Coding_gene
Caption: OATPs consist of 643-7**2**  Organizational characteristics and substrates of human organic anion transporter polypeptides[4,25,69,73,153,154,155,156]SLCO1A2SLCO1B1SLCO1B3SLCO1C1SLCO2A1SLCO2B1SLCO3A1SLCO4A1SLCO4C1SLCO5A1SLCO6A1
Genes (11): SLCO2B1 SLCO1B3 SLCO2A1 SLCO4C1 SLCO1C1 SLCO4A1 SLCO5A1 SLCO3A1 SLCO1A2 SLCO6A1 SLCO1B1

Column: WJCC-7-3915.nxml--Alias
Genes (11): SLC22A25 SLC22A12 SLC22A14 SLC22A24 SLC22A10 SLC22A8 SLC22A11 SLC22A7 SLC22A6 SLC22A13 SLC22A9
